Paper: PMC6800196
Source: Rummagene, which extracts columns of genes from supplementary tables. Genes are given as human symbols even where the study used another organism, and not in the table's order.

Column: v1.xml-Table_2-Symbol
Genes (8): ACTC1, MYBPC3, MYH7, MYL2, MYL3, TNNI3, TNNT2, TPM1
